Paper: PMC7751368
Source: Rummagene, which extracts columns of genes from supplementary tables. Genes are given as human symbols even where the study used another organism, and not in the table's order.

Column: ol-21-02-12360.nxml--Gene
Caption: 2 min, for a total of 40 cycles. The primers used are presented in **Table I**  Gene-specific primers for quantitative PCRATMATRH2AXDNA-PKcGADD34RRM1RRM2β-actin
Genes (6): ATM ATR H2AX PPP1R15A RRM1 RRM2
